Paper: PMC11345674 (part 5 of 5)
Gene lists read by software from the paper's tables and supplementary files (Rummagene). Names were converted to human gene symbols, whatever the organism studied; row order is not kept.

Column: crc-23-0493_supplementary_table_5_suppst5.pdf-350-Unnamed_0; crc-23-0493_supplementary_table_5_suppst5.pdf-351-Unnamed_0
Genes (56): ACER2, ANO6, B3GNT8, C19orf18, CASKIN2, CCDC71, CHD9, CLDN22, CLVS1, DEAF1, DPP7, EPS8L2, FAM89B, FAM9B, FBXO39, FBXO46, FMR1NB, FZD8, GATD1, HIC1, LRRN4CL, MAGEF1, MAN1B1, MIMS1, MTHFR, MTX3, MUC20, NFATC2IP, OR2AJ1, PAWR, PHETA2, POLE, PPFIA3, PUS1, RHOG, RIMKLA, RPS6KA3, SAMD9L, SCN4B, SEC24C, SHMT1, SIX5, SLC38A9, SMCR8, TALDO1, THAP4, TIMM22, TMEM80, TOP3A, TRIM72, ULK1, UMODL1, WDR73, ZBTB34, ZBTB38, ZDHHC13

Column: crc-23-0493_supplementary_table_5_suppst5.pdf-352-Unnamed_0; crc-23-0493_supplementary_table_5_suppst5.pdf-353-Unnamed_0
Genes (60): ACAD9, ACOT4, AGTRAP, ANXA2R, AP3S1, ARIH2, ATOX1, C18orf32, CAVIN1, CD151, CD163L1, CD19, CHID1, CRACR2B, CSTF2T, DNAJC28, ERICH5, FAM20C, FLII, GBA1, GPR4, GRB2, HASPIN, HNRNPA0, IL17RA, JUN, KCNJ10, MAGEB10, MIEF2, NAALADL2, NAP1L5, NECTIN3, NIM1K, NR2C2, OR2T8, PGBD5, PIDD1, PNPLA2, POLR2L, RABEP2, RBM44, RPLP2, SAMD12, SLC25A22, SLC35G5, SOX12, SUMO4, SVBP, TBL1XR1, TGIF1, THAP5, TMEM187, TMEM94, VCX2, ZBED2, ZBTB33, ZNF491, ZNF518A, ZNF619, ZNF620

Column: crc-23-0493_supplementary_table_5_suppst5.pdf-354-Unnamed_0; crc-23-0493_supplementary_table_5_suppst5.pdf-355-Unnamed_0
Genes (59): ADAMTSL1, ALS2CL, AQP11, ARL6IP6, ASB8, BEND3, BET1L, BOLA1, C2orf69, CEP295NL, CIMAP1B, DALRD3, DDX10, DMAP1, DNAJC22, DPY19L2, FAM220A, GALNT11, GEN1, GPR150, GRAMD1C, IMP3, IMPDH2, LCORL, LRRC75B, MAMDC4, NDUFAF3, NDUFV2, NT5DC1, PARD6G, PDE4DIP, PLEC, PLEKHM3, POGLUT3, PPP1R42, PRSS36, RIC8A, RPS27, SH2B1, SH2D4B, SLITRK1, SPINK6, STAP2, TMEM11, TSPYL6, TSSK6, UBE2N, VN1R1, WDR6, ZBTB41, ZC3H12D, ZFAND2A, ZNF114, ZNF223, ZNF354B, ZNF354C, ZNF454, ZNF518B, ZNF543

Column: crc-23-0493_supplementary_table_5_suppst5.pdf-356-Unnamed_0; crc-23-0493_supplementary_table_5_suppst5.pdf-357-Unnamed_0
Genes (57): APOLD1, C5orf46, CA8, COX14, COX5A, CPNE7, CSRNP3, CTC1, CTNNBIP1, CTXN1, CYBC1, DHFR2, DPY19L3, DTX3, EFCAB13, EPM2AIP1, ERBB4, ERFE, EXOSC4, FAM219B, FBXO34, GAK, GDPD4, GLDC, GPR35, GRINA, GTPBP6, HYI, KCTD12, KLHL11, MAF, MCMDC2, MPI, NSUN3, OPLAH, P4HTM, PARP10, PFAS, PSAPL1, RFLNA, RMI1, RPP25, SLC25A20, STX19, SUZ12, TAF7, THBD, TMEM139, TMEM52, TRIM73, TUBAL3, TUFM, ZBTB7A, ZHX2, ZNF552, ZNF713, ZNF852

Column: crc-23-0493_supplementary_table_5_suppst5.pdf-358-Unnamed_0; crc-23-0493_supplementary_table_5_suppst5.pdf-359-Unnamed_0
Genes (57): ALOXE3, ARID3B, AURKB, C10orf67, C12orf42, C3orf38, CALR, CATSPERE, CCDC89, CDH4, CLK3, CYC1, DAND5, DPM3, EDC3, EGR3, EIF3K, ELMOD2, EXOC3L1, FAM133A, FARSA, FUCA1, GATA2, GEMIN4, GGN, GPC5, GVQW3, HES7, HLA-DQB1, IGSF22, LDLRAD3, MAGED1, MRFAP1, MRFAP1L1, NSUN7, PACS2, PER1, PTPN11, PXT1, RAB39A, RAD23A, RCC2, RRS1, SAMD4B, SELENOW, SMCO3, SNX18, SPTY2D1, TCAIM, TMEM107, TMEM125, TMTC2, TRIML2, VWA1, WSCD1, ZFP42, ZNF664

Column: crc-23-0493_supplementary_table_5_suppst5.pdf-360-Unnamed_0; crc-23-0493_supplementary_table_5_suppst5.pdf-361-Unnamed_0
Genes (55): ABCA13, AKAP5, ALOX12B, ALOX15B, APOBEC3B, ATOH7, B3GNT3, BBS10, C14orf119, CDC42EP4, CDH5, CIITA, CITED4, DCTPP1, DNHD1, DORIP1, FIZ1, FJX1, GCC1, GPBAR1, GRM8, HTR1D, ITLN1, KLHL28, LACC1, LBX2, MKRN3, MRGPRX3, MROH1, MYADM, NKPD1, NLRP11, NRXN1, OR9A2, PCED1B, PDXDC1, PIPOX, PLD6, PUF60, R3HDM2, RNF151, RNF227, SEPHS2, SERTAD2, SHARPIN, SSC5D, TIGD5, TSHZ1, WDR97, ZBTB18, ZBTB42, ZFPM1, ZNF648, ZNF771, ZNF784

Column: crc-23-0493_supplementary_table_5_suppst5.pdf-362-Unnamed_0; crc-23-0493_supplementary_table_5_suppst5.pdf-363-Unnamed_0
Genes (54): ANKRD18A, ARHGAP45, BHLHA15, C11orf71, C3orf80, CCDC43, CCDC66, EIF2S3B, EXOC3, FAHD1, FGD6, FZD2, GAS1, GLIPR1L2, H2AC6, HARBI1, HCLS1, KCNE1, KCTD4, LYNX1, MCFD2, MED14, MEIOC, MIGA1, MTURN, MYL11, NRIP1, OAZ2, OR10Q1, PAK2, PLD5, PNPLA1, PRKRA, PSTK, PTGR3, RCC1, REDIC1, RNF182, RRH, SLC9A4, SOCS4, TDRD6, TDRP, TH, TIGD2, TMEM86B, TRNAU1AP, TSPYL5, ZNF48, ZNF571, ZNF609, ZNF816, ZNRF2, ZSCAN4

Column: crc-23-0493_supplementary_table_5_suppst5.pdf-364-Unnamed_0; crc-23-0493_supplementary_table_5_suppst5.pdf-365-Unnamed_0
Genes (56): AEN, ANKRD30B, ARSJ, BBS12, C1orf105, CAPS2, CMTR2, CUEDC1, CXCR2, D2HGDH, FKRP, GPR137C, GPR157, GPR62, GREM2, HIGD1A, HOXC10, KCTD2, LRRC57, LSMEM1, MAP3K15, MAP6D1, MB21D2, METTL23, MRPL14, NQO1, OR52N1, OR52N2, OR52N5, OR56A1, OXTR, PCGF5, PITPNB, PPA1, PSMG4, RPH3AL, S1PR5, SACK1H, SCRIB, SHISA2, SKIDA1, SLC25A42, SLC26A11, SLC36A4, SLC47A2, SSR4, TCEAL8, TMEM64, TRAPPC5, YOD1, ZDHHC20, ZFP82, ZNF443, ZNF572, ZNF594, ZNF792

Column: crc-23-0493_supplementary_table_5_suppst5.pdf-366-Unnamed_0; crc-23-0493_supplementary_table_5_suppst5.pdf-367-Unnamed_0
Genes (58): ACBD4, AMIGO1, ATG9B, C4orf50, COPG1, DDN, DDX60L, DHTKD1, DIPK2A, EHMT1, F2R, FANCB, FRAT2, GPR135, GPR3, H2AC25, HEPHL1, LMTK1, LRRC75A, MACIR, MAPK15, MEX3D, MRPS23, MUC16, NPM1, OGFOD3, OR2Z1, OR52H1, PHLDA2, PJA1, PLAG1, POLR2A, RAP2B, RNF135, SAGE1, SETD2, SGSH, SIAH2, SLC25A41, SPEM1, SYNE4, TLCD5, TMEM102, TMEM132E, TMEM45A, TMIE, TNFSF15, WASHC1, YIPF6, ZBTB2, ZBTB20, ZFP41, ZNF322, ZNF467, ZNF678, ZNF707, ZNF746, ZNF875

Column: crc-23-0493_supplementary_table_5_suppst5.pdf-368-Unnamed_0; crc-23-0493_supplementary_table_5_suppst5.pdf-369-Unnamed_0
Genes (59): ADIG, ADO, ARL6IP4, ASB18, ATP6AP2, BACE2, C5orf24, CCDC149, CDC50B, CHST15, CLDN7, COA4, CREB3L2, CYB5D1, DEXI, ENPP7, ERCC6L2, EXT1, FAM181B, FAM89A, GET1, GINS3, HHIPL1, IBA57, IDH2, IST1, LDOC1, MGAT4C, MOB2, MRPL41, MRPS11, MRPS16, NOP10, OR52K2, PNMA8A, PRKAG1, RAD51B, RELL1, RFX7, RGMA, RNF41, RTKN2, SHMT2, SLC2A4, SLC35C1, SLC9A9, SNRPE, TDRKH, TMEM259, TNRC18, TSEN54, UBA7, UBE2E2, UNC5C, USH1G, ZNF101, ZNF329, ZNF708, ZNF716

Column: crc-23-0493_supplementary_table_5_suppst5.pdf-370-Unnamed_0; crc-23-0493_supplementary_table_5_suppst5.pdf-371-Unnamed_0
Genes (62): ADI1, ANXA2, AP1S2, B4GALNT4, BRICD5, C1S, C8orf33, CACNB4, CAPN12, CEP97, CLN8, CSF1R, DCAF4L1, EPGN, EPHB3, EXOC7, FBXL6, FES, FIGN, GABRG3, GLRX5, HOXB4, IFNL1, IGIP, IZUMO1, KBTBD3, KCNJ14, KPNA2, LHFPL1, LIMK2, MXRA7, NDN, NLRP10, NPLOC4, NXPH3, NXPH4, OR5P3, PAPPA, PAQR7, PGBD4, PLCB1, PLCXD1, RGS6, RWDD4, RXFP3, SATB1, SKA2, SLC61A1, SNORC, SPACA6, SYNM, TRAK1, TRAPPC6B, TSHZ2, TSKU, TSPAN10, TTC3, VCF2, VCX, XKRX, YBEY, ZSCAN22

Column: crc-23-0493_supplementary_table_5_suppst5.pdf-372-Unnamed_0; crc-23-0493_supplementary_table_5_suppst5.pdf-373-Unnamed_0
Genes (61): ABAT, ACBD3, AFMID, ALG12, AP2A2, ARHGEF37, BEGAIN, BKGD, C12orf60, C1orf116, CADM1, CALHM3, CAMK1D, CCDC87, CEP57L1, CEP63, CNOT10, COL18A1, CRIP2, CSMD1, DDX28, EWSR1, FAM43B, GAS6, GJC1, GLUD2, GPC6, HAPSTR1, HCAR2, HMGN4, LYSMD4, MAFA, MAGEB17, MCEMP1, MTA1, NAA38, NEB, NGRN, PCP4, PLCXD3, PTGDR2, PYCR1, RBM10, RGS7, RPL35A, RPS17, SLC25A10, SLC25A18, SLC25A21, SLC8A1, SPATA13, SPNS2, SRPRA, TCHHL1, TMEM95, VMO1, WBP2NL, WFDC10B, ZNF320, ZNF662, ZNF721

Column: crc-23-0493_supplementary_table_5_suppst5.pdf-374-Unnamed_0; crc-23-0493_supplementary_table_5_suppst5.pdf-375-Unnamed_0
Genes (56): ASB7, BCOR, BRD10, CALN1, CCBE1, CCDC125, CCDC159, CHST6, COA5, CTNNA3, DAZAP2, DDX41, EP400, EPHA10, FANCF, FHL3, GBP6, GDPGP1, GJD3, GPR19, GRIN2A, GTF2H2C, JRKL, MEX3B, MX2, NPIPA1, OR51B4, OR52E8, OR56A4, OR5P2, OVCH2, PGPEP1L, PLGLB1, PRR14L, PRR36, PSMG1, PTTG1IP, RABIF, RIPK4, RIPPLY3, RUVBL2, SELENOF, SERHL2, SETD3, SF3A3, SMDT1, SYNDIG1L, TEKTIP1, TENT5C, TFDP3, TIPE3, TMEM121B, TREX2, TRIM61, UTP11, ZNF623

Column: crc-23-0493_supplementary_table_5_suppst5.pdf-376-Unnamed_0; crc-23-0493_supplementary_table_5_suppst5.pdf-377-Unnamed_0
Genes (62): ACP7, AIFM3, ALYREF, ARSI, ASCL2, B3GALT5, BMP8A, BTBD9, CBX6, CCR3, CCR4, CFAP91, CHEK2, CMKLR2, CMTM4, DNAH2, FAM167B, FAM3B, FBXL7, GPR39, H3C13, HMCES, HOATZ, IFNL2, IQGAP3, KCTD16, KIRREL1, KLHL25, KREMEN1, LHFPL6, LIN9, LRRC55, MACC1, MRPL54, NDUFB1, NOG, NPIPA5, NUDT14, OLFML1, PSG9, RBM12B, RFLNB, RP1L1, SCN5A, SFXN4, SLC35F3, TANGO2, TBK1, TBL3, TMEM50A, TOB2, TRAIP, TRIM52, TTC32, TUBA8, TYW2, UPP1, ZNF438, ZNF530, ZNF703, ZNF730, ZNRF3

Column: crc-23-0493_supplementary_table_5_suppst5.pdf-378-Unnamed_0; crc-23-0493_supplementary_table_5_suppst5.pdf-379-Unnamed_0
Genes (59): ACOT1, ACTG1, ADAP2, ALDH1A3, C1QTNF12, CCSER1, CLDN5, CMSS1, CNTN2, COA3, CRELD2, DENND5A, DIABLO, EFNA5, EIF3C, FAM120C, GOLGA6L4, GPR173, H1-5, H2AC20, H2AC21, IRAK1, KCNJ12, KCNK12, KCNQ3, KMT5A, LRTOMT, MRGPRE, MROH7, NIPSNAP1, NPB, NPW, NR2C2AP, OAF, PCDH9, PGP, POU6F1, PPP1R2, PRKD1, PRKX, PTP4A2, S100A7A, SCFD2, SDR42E2, SLIT3, SMTN, SNRNP35, SPRR4, TACSTD2, TBX1, TM2D3, TMPRSS2, TRIML1, TSPYL2, TSSC4, UBE2F, UQCR10, VPS33B, ZDHHC23

Column: crc-23-0493_supplementary_table_5_suppst5.pdf-380-Unnamed_0; crc-23-0493_supplementary_table_5_suppst5.pdf-381-Unnamed_0
Genes (60): A3GALT2, ACTRT3, AMER1, APOBR, ATL3, BEX5, C6orf58, CCR10, CDCA2, CLDN6, COLEC10, COPB2, CSF1, DDX53, DUSP8, EIF4ENIF1, FAM110C, FOXD4L1, FOXD4L4, FOXO4, GAST, H2BC21, HDDC3, KCNH7, KNTC1, KRABD2, LPAR5, MAML2, MAP7D2, MED12, NCMAP, NDUFA12, NELL2, NUTM1, OR56A3, PDE4B, PKP3, PLA2G6, POU3F2, PROS1, PRSS55, PTP4A3, RNLS, SERINC4, SLITRK6, SNN, SOCS3, SPATA32, SS18L1, STING1, TAFA3, THAP7, TMEM255B, TOP1MT, TXNRD2, WDR27, XPOT, ZBTB40, ZFP1, ZNF93

Column: crc-23-0493_supplementary_table_5_suppst5.pdf-382-Unnamed_0; crc-23-0493_supplementary_table_5_suppst5.pdf-383-Unnamed_0
Genes (63): ADSS1, ANKS1B, ANO9, AP3M1, APOO, ARMCX2, BRF1, BRI3BP, BTBD6, C5orf47, CA13, CIB1, CLCNKB, DGAT1, DYNLT2, EFCAB10, F8, FAF1, FAM227A, FAM43A, FLRT2, FMNL1, H1-10, IFNE, IMMP2L, INTS5, JAG2, LCN12, MAFF, MANEAL, MROH2A, NDUFA6, NELFA, NOC4L, NSMCE3, NUTM2A, OR6A2, OSBP2, PRR16, PTRHD1, RBM33, RBM43, ROBO2, RPS27L, SATL1, SDR42E1, SEMA4B, SIVA1, SLC24A3, SMIM10, SORCS2, SUMO3, TCEAL2, TMED9, TMEM106A, TMEM121, TMEM186, UBE2G2, UBOX5, USP18, WT1, ZBTB7C, ZFP90

Column: crc-23-0493_supplementary_table_5_suppst5.pdf-384-Unnamed_0; crc-23-0493_supplementary_table_5_suppst5.pdf-385-Unnamed_0
Genes (60): ATP6V0A2, C12orf56, C6orf120, CCDC137, CDK10, CDNF, DDX51, FAAP100, FAM174B, GAS2L1, H2BC13, HGS, HSF1, IFITM2, IFNLR1, IL3RA, INPP5J, KIAA0825, KPNA7, KRT6B, LRRC37B, MAGEA11, MAPK11, MFSD6L, MRPL30, MUC1, NOMO2, NOTUM, NRBP2, PARPBP, PGBD2, PPIL6, PRKN, PRMT3, PRPF39, PURA, RAB11B, RAD51D, RBM11, RGPD2, ROR1, SH3BGR, SIGIRR, SMYD3, SOCS1, SP140L, STAC3, TARS3, TCEAL9, TCN2, TEDC1, TIPE1, TMEM179B, TMT1A, TNFAIP2, UBALD2, ZBTB37, ZNF445, ZNF74, ZSWIM9

Column: crc-23-0493_supplementary_table_5_suppst5.pdf-386-Unnamed_0; crc-23-0493_supplementary_table_5_suppst5.pdf-387-Unnamed_0
Genes (59): ADAMTSL5, ADARB2, AHNAK2, ANKFY1, ARL17A, BCAP31, BRCC3, BRWD1, CCDC190, COXFA4L2, CXorf38, DMWD, DNAH14, DRG1, FAM131C, GNB1L, IFIT1, INKA1, IRF7, KCNIP4, KCNQ5, KRT79, L3MBTL1, LMLN, LMNTD2, LSAMP, MORF4L1, MOSMO, MRPL40, MYBL1, NPAP1, NPIPB4, NR2F2, NRG3, NTF3, OLFML2A, P4HB, PBX1, PCGF3, PCYT2, PDE6G, PIGP, PMEL, POU3F1, PRAME, PSMD13, SHC4, SLC52A2, SP1, SV2B, SYN3, TLCD2, UBE2L3, WDR53, YTHDF3, ZBTB3, ZFP36L1, ZNF696, ZNF829

Column: crc-23-0493_supplementary_table_5_suppst5.pdf-388-Unnamed_0; crc-23-0493_supplementary_table_5_suppst5.pdf-389-Unnamed_0
Genes (59): AGBL4, AIDA, ANKRD46, ATP6V0C, BCL9L, BICD2, BLOC1S4, C2orf76, CDIN1, CENATAC, CYP2R1, CYP4F12, CYP4F2, CYP4Z1, EDARADD, FAM186A, GSAP, IFITM1, IRS2, KIF18B, KLHDC8B, KRT5, KRT73, LAMP1, LCE1E, LCE3E, LCE5A, LEMD1, LRCH3, LRRC70, NDUFA13, PIP5K1C, PLK5, POLR1D, POLR3C, POMK, PTCH1, RASA3, RNPC3, RTN4RL1, SAPCD2, SETD4, SHOX, SLITRK2, SOWAHB, SPACDR, TAL2, TAS2R60, TEX38, THNSL1, TMLHE, TRIM69, WWOX, ZBTB6, ZNF267, ZNF284, ZNF529, ZNF566, ZNRF1

Column: crc-23-0493_supplementary_table_5_suppst5.pdf-390-Unnamed_0; crc-23-0493_supplementary_table_5_suppst5.pdf-391-Unnamed_0
Genes (58): ANKRD20A1, ANKRD37, ARAP1, ARHGAP30, BACE1, BTLA, BTN3A2, CCDC30, CEACAM19, CYP4F3, CYP4X1, FAM86B1, FOXD2, GLDN, GNG2, GOLGA8R, GPAT2, GPATCH8, INSIG1, KATNA1, KDM4D, KLHL32, KLK12, KPNA4, KRT10, KRT3, MRTFB, MYT1L, NAP1L2, NAP1L3, NF2, NKRF, NUDT17, OR9Q1, OR9Q2, PCLO, PPP1CC, PRELID2, RGS9BP, RPS23, RXRA, SMIM29, SMYD4, SPATA12, THBS2, TMEM212, TMEM222, TMPRSS12, TOR3A, TRDN, UBE2H, ZNF17, ZNF197, ZNF396, ZNF501, ZNF555, ZNF749, ZNF75D

Column: crc-23-0493_supplementary_table_5_suppst5.pdf-392-Unnamed_0; crc-23-0493_supplementary_table_5_suppst5.pdf-393-Unnamed_0
Genes (64): AKR1C1, ANGPTL5, BCDIN3D, BCR, C17orf58, C1QL4, C3orf70, CATSPERH, CCDC73, CCK, CFAP144, CFAP73, CMC1, CYP27C1, EFCAB6, ENTPD5, ERCC6L, ESPN, FSCN2, HEATR4, HEXIM1, HYAL3, KANK3, KIF24, KRT14, KRT16, KRTAP19-5, LYPD6, LYRM7, MAPT, MITF, MPPED1, NAP1L1, OR10H1, P2RY4, PDE2A, PDZD7, PLCD1, POFUT2, PPARA, PRR5, PTRH1, RNF220, RPS19BP1, RTN4RL2, SLIT1, SPATA21, SPIN2B, SPIN4, TEAD1, TMEM17, TMEM216, TMEM232, TMPRSS6, TPCN1, TRABD2A, VSIG10L, ZACN, ZDHHC17, ZFP91, ZNF395, ZNF397, ZNF732, ZSCAN30

Column: crc-23-0493_supplementary_table_5_suppst5.pdf-394-Unnamed_0; crc-23-0493_supplementary_table_5_suppst5.pdf-395-Unnamed_0
Genes (59): AGMO, AKAP19, B3GLCT, BCAM, C11orf96, CHP1, COL4A1, COX8C, DCC, DHRS4L2, DYNC2H1, EPOR, ERC2, EXD3, EZHIP, FAM9C, FNBP1, FOXD4L3, FPR3, GCNT1, GJA4, H1-6, HSPA14, IFT140, ISG15, KCNJ11, KRT12, LIAT1, LUZP2, MAGEH1, MAGI2, MT1X, NANOS3, NHLRC1, PCDHB13, PERM1, PLEKHG7, PLEKHN1, POTEG, PTMA, RSBN1L, SAMD11, SBK2, SESTD1, SHTN1, SIRT7, SPRY4, TAF9B, TET3, TLR5, TMEM203, TSPYL4, USP7, VMAC, WDR86, ZKSCAN4, ZNF286A, ZNF385C, ZNF546

Column: crc-23-0493_supplementary_table_5_suppst5.pdf-396-Unnamed_0; crc-23-0493_supplementary_table_5_suppst5.pdf-397-Unnamed_0
Genes (58): ARL4C, C2orf66, C6orf132, C9orf153, CARD9, CCDC157, CLCN1, COL14A1, CPSF4L, DMBT1, DNAH17, DNAJB13, DNER, EIF4EBP1, EYS, FAM25A, FANCA, FANCM, GPHRB, H1-2, KLHL17, LDLRAD2, LIN28B, LRRC74B, MCRS1, MESP2, MORN2, NHEJ1, NWD1, OR2AG2, PABIR1, PEAR1, PLA2G2C, PLA2G4E, PLSCR3, PMS2, RAB42, RILPL1, RINL, RNF133, S100A3, SECISBP2, SEMA4D, SOWAHD, SSX7, TCEA1, THSD4, TMEM221, TPRG1, UBQLN2, WNT7B, ZFP69, ZFP69B, ZFTA, ZFTRAF1, ZNF490, ZNF70, ZSCAN23

Column: crc-23-0493_supplementary_table_5_suppst5.pdf-398-Unnamed_0; crc-23-0493_supplementary_table_5_suppst5.pdf-399-Unnamed_0
Genes (59): ACTMAP, AGAP4, AGRN, BLOC1S5, C3orf62, CCDC9B, CENPP, CFAP54, CHM, CIBAR1, CIMIP2A, COL4A5, COMMD6, DCUN1D3, DUSP28, DYNLT4, ENO4, FOCAD, GPR15LG, GPR21, GTF2F2, H2AX, H3-5, HES4, HYKK, IER5L, IGFL1, INSC, JAKMIP3, KRTDAP, LAMTOR4, LCTL, LRRIQ4, MAPK12, NBR1, NCR3LG1, NDOR1, NHS, OR7A5, PLA2G2A, PLSCR1, POTEE, PRKAR1B, PRR19, RALGAPA2, RUFY4, SACK1G, SBK1, SELL, SRSF10, TMPPE, TUBB4B, ZC3H6, ZNF383, ZNF559, ZNF626, ZNF669, ZNF793, ZP3

Column: crc-23-0493_supplementary_table_5_suppst5.pdf-400-Unnamed_0; crc-23-0493_supplementary_table_5_suppst5.pdf-401-Unnamed_0
Genes (56): AADACL3, ASAH2, BCL2L15, C9orf152, CC2D2B, CLN3, DHFR, DPYD, ENTPD8, FAM221A, FBF1, FSIP2, FZD9, GJB3, HACD4, HMX2, HUS1B, IDO2, KCTD21, KLRG2, MSANTD1, MSL1, MTF1, NANOS1, NELFB, NHLRC3, NOC2L, NOXA1, PARVB, PRELP, PTAR1, RBM34, RHCE, RPL14, RTL6, RUMY2, S100A16, SAXO2, SBSN, SKOR1, SLC4A5, SLX4, SMIM15, SPRED3, SUMO2, TMEM120B, TMEM198, TMEM201, TRMT2B, UROS, UTS2B, ZDHHC11, ZDHHC9, ZNF292, ZNF548, ZNF563

Column: crc-23-0493_supplementary_table_5_suppst5.pdf-402-Unnamed_0; crc-23-0493_supplementary_table_5_suppst5.pdf-403-Unnamed_0
Genes (58): ADAT2, ALKAL2, ALKBH2, ANKDD1B, ANKRD34B, APOD, ARID2, BLOC1S3, BNIP5, BTBD8, C15orf61, C8orf76, CLDN4, COXFA4, DCAF8L2, DRICH1, FAM111B, FAM180A, FAM47E, FAM53B, FHIT, FSCB, GAGE2A, GJB5, GSPT2, H1-0, IL1RAPL2, JPT1, KAZN, KRT77, LIN54, LITAF, MAOA, NEMP2, NUGGC, PCDH18, PLAC9, PNRC2, RELN, RNF222, RNFT1, RRP7A, S100A13, S100A14, SF3B3, SLC35E2B, SP6, TMEM120A, TOGARAM2, TSPYL1, VHLL, ZAR1L, ZKSCAN3, ZNF33A, ZNF527, ZNF567, ZNF573, ZNF600

Column: crc-23-0493_supplementary_table_5_suppst5.pdf-404-Unnamed_0; crc-23-0493_supplementary_table_5_suppst5.pdf-405-Unnamed_0
Genes (57): ACADSB, ATP2A1, BLOC1S2, CFAP119, CTSE, CXCL17, FAM217B, FAT4, GJB4, GREB1, GTF2IRD2, HLA-DRB1, HMGB1, HRCT1, IL1RAP, LCOR, MATCAP1, MPHOSPH8, MYT1, NCR1, NIF3L1, OR10S1, OR2C3, OR8A1, OTUD6A, PLEKHG4, PPIA, RASSF10, RYR1, S100A4, SEMA4A, SFTA2, SH2D5, SIRPB2, SPATS2L, SRGAP3, STK40, SULT1C3, SUPT3H, SUPT5H, SYCP2, TDRD7, TMEM63A, TUBB, WDSUB1, XPNPEP3, ZNF107, ZNF250, ZNF471, ZNF493, ZNF676, ZNF681, ZNF699, ZNF724, ZNF766, ZNF79, ZNF836

Column: crc-23-0493_supplementary_table_5_suppst5.pdf-406-Unnamed_0; crc-23-0493_supplementary_table_5_suppst5.pdf-407-Unnamed_0
Genes (62): AFAP1, ANAPC7, ARMCX4, ASB13, BORCS6, C20orf204, C20orf96, CD55, CGB7, CPNE4, EPHB4, ESRRG, EVL, FUT4, GDAP2, IARS1, INCA1, IPO4, LONP1, MAN2A2, MYL6B, MYO18A, NACA, NCOR2, NLGN3, NOXO1, OR8D1, PIK3R4, POM121, PPP1R26, PRPF40A, PTPN1, S100A5, SIAH1, SLC35F1, SLC6A9, SPANXD, SRGAP2B, STK31, SULT1A1, TCEAL3, TPK1, TRAPPC2, TRRAP, TSC22D2, WDR5, XRCC6, YRDC, ZBTB44, ZKSCAN7, ZNF124, ZNF140, ZNF34, ZNF565, ZNF569, ZNF605, ZNF729, ZNF765, ZNF774, ZNF775, ZNF777, ZNF799

Column: crc-23-0493_supplementary_table_5_suppst5.pdf-408-Unnamed_0; crc-23-0493_supplementary_table_5_suppst5.pdf-409-Unnamed_0
Genes (61): AJAP1, AMZ2, ANKRD20A1, CACNA1H, CD47, COL27A1, DAPK1, ERI2, GM2A, H2AC11, H2AC13, HBG2, HDAC2, HLA-DQA1, HRH1, HSH2D, ILRUN, LAMA2, LCE1B, MAML3, MME, MMP1, MRTFA, MVB12B, MYO6, NF1, OR52K1, PLXNB2, POTEF, POTEI, RABL6, RUMY1, S100A2, SDHAF3, SLC30A10, SPRR2B, STRN3, SULF2, TCF4, TECPR2, TLE1, TLR7, TOMM7, TRAPPC4, TRPV1, VKORC1L1, WNK3, XRCC2, ZFP62, ZKSCAN5, ZNF136, ZNF239, ZNF33B, ZNF418, ZNF431, ZNF502, ZNF512B, ZNF700, ZNF782, ZNF846, ZSCAN16

Column: crc-23-0493_supplementary_table_5_suppst5.pdf-410-Unnamed_0; crc-23-0493_supplementary_table_5_suppst5.pdf-411-Unnamed_0
Genes (62): ADA, ANKRD36B, ANXA4, ANXA6, AP2A1, ARHGEF12, ARID5A, ARRDC1, CASP4, CRACDL, DYNC1H1, EOLA2, FAM3C, FLNA, GAL3ST4, GMFB, H2AC7, H2BC26, H4C3, HCAR1, IFNL3, IGF2R, KIAA1671, KPNA5, KRT39, LAGE3, LAMB3, MAFG, METTL9, NHLRC2, NOP9, NPIPB9, PATE2, PCBP2, PDLIM7, POFUT4, PPTC7, RGPD4, SCN8A, SERTAD1, SIGLEC15, SLC39A10, SLC6A17, SMIM10L2B, SRGAP1, TOMM20L, WDR45, WDR5B, ZFP28, ZGPAT, ZMYM1, ZNF100, ZNF138, ZNF398, ZNF420, ZNF429, ZNF441, ZNF470, ZNF585A, ZNF763, ZSCAN25, ZSCAN26

Column: crc-23-0493_supplementary_table_5_suppst5.pdf-412-Unnamed_0; crc-23-0493_supplementary_table_5_suppst5.pdf-413-Unnamed_0
Genes (55): ABCB8, ACSL5, ADAM32, ADARB1, BLM, C1D, C6orf141, CYSRT1, DDI2, ENTPD4, FBXL22, FITM2, GTF2E2, H3C12, H4C11, KANK2, KRABD5, LRP10, LRRC8B, MAGEA6, MRPL21, NEK5, NOL4L, OR10D3, OR1J2, PCNX3, PELI1, PGAP1, PIWIL2, PSMD12, RAD54B, SERPINA1, SLC22A4, SLC22A5, SLC25A29, SLC2A7, SND1, SRC, SVIL, SYNGAP1, TBC1D9B, TRIM33, UAP1L1, ZNF165, ZNF257, ZNF517, ZNF655, ZNF675, ZNF679, ZNF682, ZNF772, ZNF785, ZNF786, ZNF98, ZSCAN5B

Column: crc-23-0493_supplementary_table_5_suppst5.pdf-414-Unnamed_0; crc-23-0493_supplementary_table_5_suppst5.pdf-415-Unnamed_0
Genes (62): ATG7, BCO2, C5AR1, CCDC154, CDC42SE1, CFAP43, COL13A1, COL4A6, CPLANE1, DCHS2, DMBX1, DNAH10, DPP4, ENPP1, ENTPD6, EOLA1, FAM114A1, FAM177B, FAR1, GSTK1, HNRNPAB, HOXA4, HTT, IFT70A, KLHL27, MAP3K5, MFAP5, MIB2, MYO5A, NMB, OGDHL, OR2L5, PARVA, PDCD1LG2, PDGFA, PHF2, PIGN, PSAP, RAB40C, RPE, RPF2, RPS26, S100A10, SERPINB13, SERPINB2, SHPK, SIPA1L1, SLC28A3, SLC2A10, SPN, SPTAN1, STMN3, TOPORS, VEPH1, ZNF433, ZNF460, ZNF615, ZNF624, ZNF628, ZNF665, ZNF841, ZNF860

Column: crc-23-0493_supplementary_table_5_suppst5.pdf-416-Unnamed_0; crc-23-0493_supplementary_table_5_suppst5.pdf-417-Unnamed_0
Genes (61): ADAMTSL2, ADH5, AKAP17A, ATAD3A, C1orf122, CCDC180, CFD, CYRIA, DLGAP2, DNM3, EME2, ERO1A, FCHSD1, GOLGA6L9, GPAA1, H2BC12, H4C16, HES5, HOXC6, INKA2, IRAK4, KEL, KIF13B, KLHDC1, LEKR1, LHFPL5, MBP, MCMBP, MEIG1, MPZL1, MYO1C, NKIRAS1, NOL8, OCLN, ODAD3, OR8G1, PLCG2, PRB3, RPL12, RPL37A, S100A6, SGTB, SIRAL1, SLC9A8, SPG7, TAF13, TEAD4, TXNRD3, VPS13A, ZNF121, ZNF181, ZNF311, ZNF347, ZNF44, ZNF461, ZNF677, ZNF71, ZNF780A, ZNF790, ZNF81, ZNF823

Column: crc-23-0493_supplementary_table_5_suppst5.pdf-418-Unnamed_0; crc-23-0493_supplementary_table_5_suppst5.pdf-419-Unnamed_0
Genes (60): ADH4, AKR1B10, CACNA1E, CD2AP, CHSY3, CSF2RA, DDRGK1, DDX42, ENTPD7, FKBP1C, GRK6, HELZ, HIBCH, HMGN5, HSD17B11, LPAR1, MAK16, MAN1A2, MB, MIER1, MRPL42, NPIPB13, NPIPB6, NUP62CL, POTEH, PRIM1, QRICH1, RPL23A, RPS4X, RPS6KL1, SFI1, SIRPA, SLC29A3, SOWAHC, STYX, SULT1C2, SVIP, SZT2, TFDP1, TMEM116, TMEM229B, TMPRSS13, TOR4A, TUBA3C, UBL5, UCKL1, ZBTB14, ZNF248, ZNF251, ZNF273, ZNF334, ZNF335, ZNF544, ZNF560, ZNF607, ZNF649, ZNF667, ZNF770, ZNF84, ZXDA

Column: crc-23-0493_supplementary_table_5_suppst5.pdf-420-Unnamed_0; crc-23-0493_supplementary_table_5_suppst5.pdf-421-Unnamed_0
Genes (61): ANKRD35, ARC, ARMH1, ASPH, ATL1, C2CD4A, CARD11, CNGA1, CTNND1, DDX39B, GET3, GFPT1, GPN1, HLA-DRB5, HOXC4, HYLS1, ITGBL1, ITSN2, KCNRG, LRBA, MAFK, MT1F, NRARP, NUDT16, OGA, PEG3, PHETA1, PIM3, SDAD1, SH2D1B, SH3BGRL2, SLC34A3, SPANXC, SPRED2, TCAF1, TLK1, TMA16, TMEM239, TPM2, TXNRD1, UVRAG, WDHD1, WWP2, YTHDF2, ZKSCAN8, ZNF26, ZNF28, ZNF43, ZNF442, ZNF480, ZNF485, ZNF511, ZNF568, ZNF583, ZNF587, ZNF627, ZNF69, ZNF789, ZNF808, ZNF813, ZXDB

Column: crc-23-0493_supplementary_table_5_suppst5.pdf-422-Unnamed_0; crc-23-0493_supplementary_table_5_suppst5.pdf-423-Unnamed_0
Genes (63): ABCA4, ALPK2, ANKRD13B, APCDD1L, BAZ1A, C6orf89, CALM1, CCDC69, CDC42BPB, CEP290, CNOT7, COLGALT2, COPS8, CTR9, DLL1, ECI2, EGFL6, F5, FAM169A, FAN1, GLMP, GPATCH3, IPO9, KLHL9, LDB1, LRIG2, MAGEA1, MDM4, MMP17, MSRB1, MT-CO1, MT-CO2, MT-CYB, MT-ND2, MT-ND5, MT-ND6, MTOR, NCOA6, OXCT2, PAPSS2, PAX9, PLXNB3, PNP, PPP1R14C, RCSD1, RPL10A, RYR2, SAXO5, SCAMP5, SKIC3, SLC5A3, SLC9A6, SMOC1, SMURF1, STK39, TAFA2, TMEM184B, TOGARAM1, TUSC1, UNC13B, ZNF521, ZNF652, ZNF830

Column: crc-23-0493_supplementary_table_5_suppst5.pdf-424-Unnamed_0; crc-23-0493_supplementary_table_5_suppst5.pdf-425-Unnamed_0
Genes (63): APRT, ATG9A, C1orf174, CAPZA2, CCDC152, CD3E, CES1, CHAMP1, CIPC, CSAG1, DCAF12, DCLRE1A, DENND4B, DZIP3, FICD, FOXJ3, GJC2, GK, GPRASP1, GPRASP3, GRK5, HMGN2, INPP5F, ITPRIPL1, KIAA0753, KPLCE, KTI12, L1CAM, LTN1, MAGEE1, MAP3K3, MT-ATP6, MT-ND1, MT-ND3, MT-ND4, NOS1AP, OPA1, OSTC, PNMA5, PRC1, PRMT6, R3HDM4, RASGEF1A, RPL39, RUNDC1, RUSC2, RYR3, SELENOM, SELENOT, SFMBT2, SFT2D1, SHISA4, SMC5, SPOUT1, SREBF2, STKLD1, TBKBP1, TOX, TSEN15, TYW1, UBE2J1, ZNF277, ZNF358

Column: crc-23-0493_supplementary_table_5_suppst5.pdf-438-Unnamed_0; crc-23-0493_supplementary_table_5_suppst5.pdf-439-Unnamed_0
Genes (48): AGAP6, AGAP9, ASAH2B, C10orf62, C2orf72, C6orf163, CCDC160, CENPW, CHIC1, CT83, DDO, EFCAB7, FAM229B, FANK1, FOXO6, GDI1, GIGYF2, H2AC18, H2BC18, H3C14, HSD3B1, IFIT1B, IFT54, INPP5B, KPRP, LDLRAD1, LELP1, LIME1, LIPK, LIPN, LRRC73, MAFB, PCMTD2, PHACTR4, PRR9, RBM20, RIPPLY2, RPA4, RTL8A, RUFY2, SAMD13, SOX18, SPRR2E, SYS1, TIMM23B, TMEM244, ZDHHC18, ZYG11A

Column: crc-23-0493_supplementary_table_5_suppst5.pdf-440-Unnamed_0; crc-23-0493_supplementary_table_5_suppst5.pdf-441-Unnamed_0
Genes (57): ABHD16A, AGER, AGPAT1, BMPR2, BRD2, CARD16, COL11A2, COL15A1, COL5A2, DAXX, DXO, EHMT2, FKBPL, HLA-DMA, HLA-DOA, HLA-DRA, HSD17B8, HSPA1A, HSPA1B, HSPA1L, LAYN, LY6G6C, MACO1, MBD5, MPIG6B, MRPL38, MSH5, NBDY, NELFE, NEU1, NOTCH4, NXPE2, OXLD1, PBX2, PFDN6, PJVK, PRRT1, PSMB8, PTPN20, RING1, RNF5, RXRB, SDHD, SKIC2, SMIM5, SPANXN5, SPIN3, SYT15, TAP2, TCEA3, VARS1, VWA7, WHR1, XAGE1A, XAGE1B, ZBTB12, ZDBF2

Column: crc-23-0493_supplementary_table_5_suppst5.pdf-442-Unnamed_0; crc-23-0493_supplementary_table_5_suppst5.pdf-443-Unnamed_0
Genes (47): ABCF1, AKT1S1, APOM, BAG6, C6orf136, C6orf15, C6orf47, CCHCR1, CDSN, CSNK2B, DDR1, DHX16, DISP3, GABBR1, GNL1, GPANK1, HLA-C, HLA-E, HLA-F, HLA-G, LY6G5C, MICA, MICB, MRPS18B, MUC21, NFKBIL1, POU5F1, PPP1R10, PPP1R11, PRR3, PRRC2A, PSORS1C1, PSORS1C2, RACK1, RNF39, TBC1D8, TRIM10, TRIM15, TRIM31, TRIM39, TRIM40, ZFP57, ZNF468, ZNF551, ZNF616, ZNF805, ZNF814

Column: crc-23-0493_supplementary_table_5_suppst5.pdf-444-Unnamed_0; crc-23-0493_supplementary_table_5_suppst5.pdf-445-Unnamed_0
Genes (43): ATXN2, CCNI2, CD177, CFAP96, DCTN1, FAM216A, FBXO47, FBXO48, FOXD4L5, GARIN1A, GRXCR2, IGFL2, INSYN2B, LRRC10B, MALRD1, MROH6, MS4A13, MZT1, ODAD4, PCDHA1, PCDHA4, PCDHA5, PCDHGA1, PKHD1L1, PNMA8B, RANBP17, SDHAF1, SLC35B4, SLFN12L, SPIRE2, SYCE1L, TCTN1, TMEM231, TMEM240, TRIM13, TRIM27, TRIQK, UQCC3, UQCC6, ZBTB48, ZNF155, ZNF425, ZNF783

Column: crc-23-0493_supplementary_table_5_suppst5.pdf-446-Unnamed_0; crc-23-0493_supplementary_table_5_suppst5.pdf-447-Unnamed_0
Genes (46): ADGRG1, ARSH, C11orf91, C4orf46, CCDC85C, CDPF1, CNEP1R1, CPT1B, DENND6B, DPF3, E2F4, EIF3CL, EXOC3L4, HMGN1, INSYN1, IPO7, KRT6A, KRT81, LCMT1, LGR4, LIN52, MFSD2B, NAP1L4, NT5M, OR52E6, PDE7A, PRR13, PSENEN, PSMB10, RGL3, SAMD9, SARNP, SCGB2B2, SERF1B, SLCO6A1, SMN2, SNX2, SPDYE18, TECPR1, TMEM170B, TMEM256, TMSB4X, TP53TG3D, VCX3B, VIT, ZBTB10

Column: crc-23-0493_supplementary_table_5_suppst5.pdf-448-Unnamed_0; crc-23-0493_supplementary_table_5_suppst5.pdf-449-Unnamed_0
Genes (39): ANKRD20A1, ANKRD28, ANKUB1, ATP10A, C17orf107, CEMP1, CFAP44, COLQ, CRLF2, CRYZL1, CYP2D7, CYS1, DENND1C, DNAJC19, ETFRF1, GAGE1, GOLGA8O, HACD2, HFE, HLA-A, ITPRIPL2, ITSN1, JPT2, KRTAP20-4, LNP1, MANSC4, NYNRIN, PLPP6, RAB12, RIMOC1, RNPS1, SERPINB5, SMIM45, TMEM191C, TTC23L, VGLL3, ZCWPW2, ZDHHC11B, ZNF316

Column: crc-23-0493_supplementary_table_6_suppst6.pdf-0-FOXP3
Genes (5): CD274, CD4, CD8A, ENO2, ICAM1
